Paper: PMC5374041
Source: Rummagene, which extracts columns of genes from supplementary tables. Genes are given as human symbols even where the study used another organism, and not in the table's order.

Column: nihms846201.nxml--Unnamed_0
Caption: modified de Vries scale (Supplementary Table 22) and summarized phenotypic features collected during follow-up (**Table 3**)  Key phenotypic traits across participants with gene-disrupting mutationsmodifiedDeVriesαKDM6BANK2DSCAMKMT5BWDFY3CHD1SETD2WDR33TRIP12TBR1CHD8ADNPPTENTBL1XR1CHD2GRIN2BFOXP1DYRK1APOGZMED13LSETBP1SCN2AARID1BCTNNB1STXBP1
Genes (39): DSCAM NFIA CDKL5 ERBIN SIN3A SYNGAP1 LAMC3 FOXP1 ADGRL2 KMT2A IQSEC2 POGZ CTNNB1 CHD8 CTNND2 ADNP TNRC6B TRIO NAA15 MED13L ASH1L ARID1B DYRK1A SMARCC2 SLC6A1 DDX3X TRIP12 DNAJC6 SCN2A NAV2 GRIN2B SCN1A DLG4 SETD5 KMT5B ANK2 UNC80 AGAP2 IQGAP3

Column: nihms846201.nxml--Gene
Genes (25): DYRK1A TBR1 CHD8 KMT5B GRIN2B TBL1XR1 DSCAM ARID1B SETD2 CHD1 CHD2 WDFY3 FOXP1 ADNP CTNNB1 KDM6B TRIP12 SETBP1 STXBP1 SCN2A POGZ MED13L PTEN WDR33 ANK2

Column: NIHMS846201-supplement-2.xlsx-Table_S2-Unnamed_8
Caption: 208 candidate NDD (ASD, ID and DD) disease-risk genes based on published sequencing studies11–17 (**Supplementary Tables 1–3**)
Genes (192): GPRIN1 KCNH1 CTTNBP2 WDFY3 TANC2 CHD8 SLC6A1 HECTD1 RANBP2 KIRREL3 SCN1A DIP2A TUBA1A STAG1 NUAK1 ARHGAP5 NAV2 SYNCRIP ABI2 PTK7 CSTF2T ZC3H4 ARVCF EPHB2 RALGAPB PHIP TCF7L2 DYRK1A ZMYND11 ARX KMT2C PARD3B ZNF292 PASK DSCAM RIMBP2 ITPR1 SMC3 NEMF SETBP1 TSC2 KCNH3 SPP2 DHX9 PCOLCE NBEA HIVEP3 CHD2 CUL3 MYH9 PTEN PTPN11 CDC42BPB MAP3K1 NRXN1 CDKL5 SPAST TRIP12 KATNAL2 STXBP5 SRM CTNNB1 MYT1L NCKAP1 TNRC6B MFRP CREBBP FOXP3 SHANK1 PHF3 ARHGAP32 ANKRD11 MOV10 WAC ADCY5 NLGN3 NCOR1 ARIH1 ASXL3 UNC80 RAB2A RNF38 TCF4 GABRB3 PLXNB1 RIMS1 ARHGAP30 SETD2 SETD5 KMT5B ZFHX3 SMAD2 CCDC88C IQGAP3 MED13L AHNAK GRIN1 SMAD4 ZBTB45 ADNP RPL19 LAMC3 CACNA2D3 SLITRK5 RELN PPM1D PHF7 DLG4 AGAP2 ILF2 ANP32A HUWE1 DLGAP1 GRIN2B DVL3 CHD4 FAM8A1 GRB10 KMT2A KMT2E SLC6A8 CDH10 NTNG1 CERT1 CUL7 HDAC9 STXBP1 GRIN2A YTHDC1 FOXP1 ASH1L ADGRL2 TRRAP WNT9A PPP2R5D SRCAP ANK3 GALNT18 TRIO DCX ARID1B TNRC18 SLC9A3 GPS1 GLI2 ANK2 AGO4 SHANK2 SIN3A DLG2 SUPT16H GTPBP4 SYNGAP1 CHD7 ERBIN GRIA2 VCP NAA15 WDR45 UIMC1 TBL1XR1 UBN2 LZTR1 PHF2 DDX3X SRGAP3 TBR1 NSD2 ALDH5A1 KAT2B SMARCC2 POGZ SVIL PLXNA3 APH1A SCN2A CTNND2 GIGYF2 DOCK8 NTM CHD1 MKI67 CASK MECP2 ADCY9 PSEN2 WNT7B CSMD1 PAX5 PROX2 NFIA IQSEC2

Column: NIHMS846201-supplement-2.xlsx-Table_S3-Supplementary_Table_3_Selection_criteria_and_smMIP_pool_composition; NIHMS846201-supplement-2.xlsx-Table_S13-Supplementary_Table_13_Proband_counts_of_private_validated_LGD_and_MIS30_mutations_by_gene_and_inheritance_pattern; NIHMS846201-supplement-2.xlsx-Table_S15-Supplementary_Table_15_Summary_of_all_gene_statistics_for_this_study
Caption: 208 candidate NDD (ASD, ID and DD) disease-risk genes based on published sequencing studies11–17 (**Supplementary Tables 1–3**)
Genes (206): KMT2E RPL19 DHX9 NCKAP1 AGAP2 CHD4 LZTR1 STAG1 CREBBP RNF38 CUL3 TANC2 SCN2A CHD7 ANK3 SETBP1 DCX GRIN2A VCP SPAST SLC6A1 MFRP SETD2 ILF2 MKI67 MYH9 DLGAP1 SRCAP PTK7 MAGEL2 IQGAP3 RELN SMAD4 WDR45 CHD2 NAV2 KATNAL2 MAP3K1 CHRNA7 TRRAP PHF2 WAC SYNCRIP NR2E3 YTHDC1 PLXNA3 ANK2 ZC3H4 ARVCF GPS1 PPM1D PROX2 PSEN2 SIN3A RALGAPB PHF3 AHNAK CUL7 SRM ZFHX3 SLITRK5 DIP2A NTM TCF4 KIRREL3 ADCY5 NRXN1 ASPNAT SUPT16H CDH10 KMT2C SMC3 WNT7B ADCY9 LAMC3 NUAK1 CHD1 GRIN1 CTNND2 TBR1 PARD3B SLC9A3 CHD8 GALNT18 KMT2A PLXNB1 ZMYND11 PIK3CA ARHGAP30 TNRC18 PHF7 ITPR1 STXBP5 TSC2 PASK ST3GAL6 NLGN4X RAB2A SVIL TRIO CERT1 ABI2 CDC45 PCOLCE ZMYM2 GPRIN1 LHX1 KCNH3 ASXL3 SPP2 SETD5 ASH1L SRGAP2 HECTD1 FAM8A1 CSTF2T GIGYF2 WDFY3 KCNH1 SCN1A MYT1L ARHGAP5 SHANK1 CTTNBP2 KAT2B NISCH UNC80 SYNGAP1 CASK ZNF292 SMARCC2 SLC6A8 ERBIN HIVEP3 TCF7L2 PHIP KMT5B SHANK2 GRB10 UBN2 TBL1XR1 EPHB2 MECP2 NTNG1 POGZ PAX5 NFIA RIMS1 ARID1B TNRC6B CAPRIN1 DYRK1A DDX3X NEMF DSCAM DOCK8 PTPN11 DLG4 STXBP1 WNT9A GTPBP4 GLI2 NSD2 GRIA2 DNAJC6 ARIH1 RANBP2 AGO4 AK8 APH1A CDC42BPB NCOR1 TRIP12 TUBA1A NLGN3 FOXP3 ZBTB45 ADGRL2 SRGAP3 CACNA2D3 SMAD2 IQSEC2 NAA15 ANKRD11 PPP2R5D MOV10 CDKL5 DLG2 ARX GRIN2B ARHGAP32 CSMD1 DVL3 HDAC9 NBEA UIMC1 CCDC88C GABRB3 ANP32A RIMBP2 HUWE1 FOXP1 CTNNB1 ADNP MED13L PTEN

Column: NIHMS846201-supplement-2.xlsx-Table_S4-Supplementary_Table_4_Gold_pool_probes
Caption: 208 candidate NDD (ASD, ID and DD) disease-risk genes based on published sequencing studies11–17 (**Supplementary Tables 1–3**)
Genes (62): PPM1D SLC6A1 CERT1 VCP CDKL5 DDX3X DSCAM TNRC18 CSMD1 SETD2 LAMC3 WAC PROX2 PAX5 RELN FOXP1 SHANK1 SCN2A DIP2A PPP2R5D CTTNBP2 ADNP ARID1B CUL3 STXBP1 GRB10 SYNGAP1 DYRK1A GRIN2A ASH1L MED13L ST3GAL6 ZC3H4 TSC2 ZMYND11 CHD8 TBR1 PHIP IQGAP3 YTHDC1 TRIO KATNAL2 PTEN TCF7L2 TRIP12 SETBP1 SCN1A CTNNB1 NTNG1 TNRC6B TBL1XR1 GIGYF2 NFIA CHD1 CHD2 NUAK1 GRIN2B POGZ SETD5 SMARCC2 HIVEP3 CTNND2

Column: NIHMS846201-supplement-2.xlsx-Table_S5-Supplementary_Table_5_ASD4_pool_probes
Caption: 208 candidate NDD (ASD, ID and DD) disease-risk genes based on published sequencing studies11–17 (**Supplementary Tables 1–3**)
Genes (39): ADGRL2 CSTF2T CDC42BPB APH1A PHF3 SMAD2 DHX9 RAB2A KMT5B ABI2 SHANK2 RIMS1 PTPN11 HDAC9 RANBP2 SRCAP TCF4 SPAST GPS1 PCOLCE PTK7 SMC3 NAA15 TRRAP MFRP DVL3 KCNH1 SUPT16H DLGAP1 DLG2 KMT2E HUWE1 NAV2 CASK NCOR1 MKI67 PIK3CA STAG1 EPHB2

Column: NIHMS846201-supplement-2.xlsx-Table_S6-Supplementary_Table_6_ASD5_pool_probes
Caption: 208 candidate NDD (ASD, ID and DD) disease-risk genes based on published sequencing studies11–17 (**Supplementary Tables 1–3**)
Genes (41): SRM MAP3K1 TUBA1A ANKRD11 FAM8A1 DNAJC6 NTM PLXNB1 GTPBP4 WNT9A PHF2 SRGAP3 SLITRK5 MAGEL2 UBN2 NCKAP1 DLG4 ADCY5 PARD3B ANK3 WNT7B PHF7 CREBBP SMAD4 WDFY3 CHD4 IQSEC2 MYH9 ARIH1 SIN3A AHNAK AGAP2 ANK2 GABRB3 KIRREL3 TANC2 CAPRIN1 CHRNA7 UIMC1 ARHGAP5 UNC80

Column: NIHMS846201-supplement-2.xlsx-Table_S7-Supplementary_Table_7_ASD6_pool_probes
Caption: 208 candidate NDD (ASD, ID and DD) disease-risk genes based on published sequencing studies11–17 (**Supplementary Tables 1–3**)
Genes (63): ADCY9 DOCK8 LHX1 ZFHX3 ARVCF CUL7 KMT2A HECTD1 ANP32A NLGN3 SYNCRIP ARX SPP2 CDH10 GRIA2 ERBIN ITPR1 DCX RPL19 NRXN1 GLI2 ASXL3 SVIL PLXNA3 KMT2C LZTR1 ZMYM2 RALGAPB CDC45 AK8 GALNT18 AGO4 CCDC88C GRIN1 KAT2B ILF2 KCNH3 SLC9A3 FOXP3 WDR45 NR2E3 NEMF RIMBP2 ZNF292 ARHGAP32 MOV10 NBEA PASK SLC6A8 PSEN2 CHD7 STXBP5 NISCH NSD2 ZBTB45 ARHGAP30 GPRIN1 MYT1L CACNA2D3 NLGN4X ASPNAT RNF38 MECP2

Column: NIHMS846201-supplement-2.xlsx-Table_S11-Unnamed_6
Caption: 208 candidate NDD (ASD, ID and DD) disease-risk genes based on published sequencing studies11–17 (**Supplementary Tables 1–3**)
Genes (194): LZTR1 SHANK2 VCP CASK KIRREL3 MYH9 ILF2 GALNT18 NBEA DNAJC6 SLC6A1 RANBP2 ABI2 LHX1 ST3GAL6 CDC42BPB SVIL CTTNBP2 PROX2 CHD7 SIN3A TNRC6B DIP2A KMT2A GRIN2B CHRNA7 PARD3B ARID1B KMT2C POGZ CHD4 EPHB2 PHF7 AGO4 UIMC1 HDAC9 PASK ASXL3 PPM1D CCDC88C GABRB3 ARVCF STXBP5 PTK7 SYNCRIP HIVEP3 NAA15 PPP2R5D ANKRD11 STXBP1 HUWE1 SRCAP ZMYM2 DLG4 CACNA2D3 PHIP ARIH1 FOXP1 ANK3 CHD8 NCOR1 RIMBP2 GTPBP4 ARHGAP30 CHD1 ITPR1 MYT1L KMT2E DDX3X AK8 DLG2 ARHGAP5 TRRAP HECTD1 CUL7 DOCK8 MFRP MAP3K1 CTNNB1 PLXNA3 NRXN1 ADCY9 PHF2 NUAK1 UNC80 CHD2 TBR1 TSC2 SYNGAP1 WDR45 SUPT16H DLGAP1 SLC9A3 ZMYND11 KMT5B ANK2 CSTF2T RELN NCKAP1 KATNAL2 TANC2 SRM PHF3 TCF4 ZFHX3 ADNP GIGYF2 ZNF292 CDKL5 TBL1XR1 RNF38 SPAST MECP2 SMC3 SHANK1 NSD2 DCX LAMC3 UBN2 PTPN11 CUL3 CAPRIN1 FOXP3 GPRIN1 ADCY5 AHNAK GRIA2 ZBTB45 FAM8A1 GRIN2A ANP32A PTEN NISCH SMARCC2 CDC45 PAX5 APH1A CSMD1 MOV10 RALGAPB MED13L YTHDC1 NEMF SETBP1 SCN2A KAT2B AGAP2 NAV2 SCN1A DYRK1A WNT7B KCNH3 DVL3 MKI67 NTNG1 NLGN4X IQSEC2 NFIA SETD5 TNRC18 SLC6A8 IQGAP3 ASH1L SMAD2 WAC TCF7L2 CTNND2 WDFY3 CERT1 ADGRL2 PLXNB1 WNT9A SRGAP3 TRIO RIMS1 CREBBP KCNH1 DHX9 PSEN2 GLI2 TRIP12 ALDH5A1 PCOLCE GRB10 NTM SETD2 PIK3CA ERBIN DSCAM ARHGAP32 SPP2 ZC3H4 CDH10 STAG1

Column: NIHMS846201-supplement-2.xlsx-Table_S12-Unnamed_6
Caption: 208 candidate NDD (ASD, ID and DD) disease-risk genes based on published sequencing studies11–17 (**Supplementary Tables 1–3**)
Genes (69): NAA15 DLGAP1 STXBP1 CHD2 SETD2 HIVEP3 ADNP CAPRIN1 TNRC6B SCN2A ITPR1 TRIP12 ARHGAP32 TRRAP MKI67 PAX5 UNC80 PTK7 GRIN2B GIGYF2 NRXN1 SYNGAP1 TCF4 ARID1B ASH1L KMT5B SLC6A1 FOXP1 RIMS1 NCOR1 MED13L DLG2 SRCAP GLI2 UIMC1 WDFY3 DYRK1A ANK2 MYT1L PLXNB1 SETD5 PARD3B TRIO WAC DHX9 TSC2 YTHDC1 RELN DSCAM TBL1XR1 CSMD1 SMC3 CUL3 CHD8 CHD4 SHANK1 SRGAP3 KATNAL2 ZNF292 CDKL5 POGZ DLG4 LAMC3 DOCK8 TANC2 DIP2A NCKAP1 MECP2 PHIP

Column: NIHMS846201-supplement-2.xlsx-Table_S14-Supplementary_Table_14_Rank-ordered_observed_DN_p-values_with_corresponding_odds_ratios
Caption: 208 candidate NDD (ASD, ID and DD) disease-risk genes based on published sequencing studies11–17 (**Supplementary Tables 1–3**)
Genes (151): UBN2 ARHGAP32 GRIA2 ADCY9 NR2E3 FOXP1 NAV2 SETD5 MYH9 ZNF292 PPM1D SETD2 NTNG1 KMT2C TRIO HECTD1 DLG2 CERT1 ARHGAP30 SPAST DNAJC6 CHD8 SPP2 SETBP1 SCN2A NUAK1 ANP32A ARHGAP5 IQGAP3 RELN PHF2 CHD4 MAGEL2 ST3GAL6 RIMBP2 NAA15 PARD3B ANK2 ANK3 CUL3 MKI67 CTNND2 PHF3 DLGAP1 RANBP2 ADNP STXBP1 SYNCRIP ZFHX3 HUWE1 PASK NTM PLXNB1 NRXN1 RIMS1 SCN1A POGZ WNT7B PPP2R5D HDAC9 CAPRIN1 UIMC1 PTK7 STAG1 ZC3H4 FAM8A1 DLG4 WDFY3 ARIH1 CSTF2T CUL7 NISCH APH1A DYRK1A SMARCC2 CHRNA7 PTEN PAX5 NCOR1 KAT2B MAP3K1 TNRC6B LAMC3 ITPR1 SRM CCDC88C GRB10 DOCK8 SMC3 AGAP2 ALDH5A1 TBR1 PROX2 SRGAP3 GALNT18 NEMF UNC80 GRIN2A HIVEP3 KCNH1 CSMD1 MFRP DSCAM DVL3 DHX9 KIRREL3 ASH1L GPS1 KATNAL2 TCF7L2 PHF7 PHIP PIK3CA EPHB2 CDKL5 CHD1 SLITRK5 PCOLCE SHANK2 SRCAP DIP2A ARID1B KMT2E TNRC18 CDC42BPB NSD2 SMAD4 TANC2 CHD2 ZMYM2 CTTNBP2 TUBA1A ZMYND11 TSC2 TRIP12 PTPN11 CACNA2D3 SVIL TCF4 CDH10 SUPT16H GLI2 ADCY5 AHNAK GABRB3 WAC PSEN2 TRRAP CREBBP ABI2 GIGYF2

Column: NIHMS846201-supplement-2.xlsx-Table_S14-Unnamed_4
Caption: 208 candidate NDD (ASD, ID and DD) disease-risk genes based on published sequencing studies11–17 (**Supplementary Tables 1–3**)
Genes (167): RALGAPB TBR1 SLC6A1 CHD4 ADCY5 IQGAP3 MED13L APH1A STXBP5 WNT9A PARD3B RIMS1 CUL7 EPHB2 KCNH1 DYRK1A ITPR1 SCN1A TCF7L2 CHD7 CTNNB1 DIP2A SMARCC2 TANC2 SRM RANBP2 CTTNBP2 DHX9 CERT1 NUAK1 DSCAM KMT2C TRRAP IQSEC2 CHD8 FAM8A1 ASH1L NCKAP1 MOV10 SMC3 UNC80 SETBP1 POGZ NLGN3 NFIA TCF4 FOXP1 NTNG1 PCOLCE CAPRIN1 NTM ARHGAP30 WDFY3 ANK3 DVL3 GPS1 GABRB3 TSC2 RIMBP2 STXBP1 SVIL NEMF DLG4 NAV2 CDC45 PLXNB1 PIK3CA SHANK2 DCX PHF3 PTPN11 SETD5 VCP GLI2 UBN2 ARHGAP5 ABI2 CTNND2 PAX5 KMT2A MYH9 KMT2E NSD2 DLG2 HECTD1 RAB2A NCOR1 PSEN2 GALNT18 SIN3A ARHGAP32 MKI67 ZNF292 ZMYND11 SPAST MAP3K1 RNF38 KAT2B CASK SYNGAP1 CHD1 GTPBP4 CSMD1 CDC42BPB KATNAL2 DNAJC6 CCDC88C SCN2A ZC3H4 CUL3 HUWE1 ADCY9 RELN TRIP12 GRIN2B ANK2 ST3GAL6 WNT7B AGAP2 PHIP NISCH SLITRK5 SYNCRIP ARID1B CDH10 CHRNA7 DLGAP1 PHF2 SETD2 TBL1XR1 HDAC9 GIGYF2 CHD2 PTEN DOCK8 NAA15 TNRC6B PPP2R5D NBEA ZMYM2 SHANK1 SRGAP3 SMAD4 NRXN1 ANKRD11 GRB10 AHNAK GRIN2A STAG1 KIRREL3 ADNP PROX2 PHF7 PTK7 PASK CREBBP AGO4 LAMC3 PPM1D YTHDC1 UIMC1 HIVEP3 TRIO WAC SUPT16H CACNA2D3 MFRP

Column: NIHMS846201-supplement-2.xlsx-Table_S16-Unnamed_7
Caption: 208 candidate NDD (ASD, ID and DD) disease-risk genes based on published sequencing studies11–17 (**Supplementary Tables 1–3**)
Genes (86): SIN3A TNRC6B PHF3 CDC45 TSC2 ANK2 DOCK8 CHD7 CUL3 DHX9 KMT2E RALGAPB IQGAP3 KAT2B SETD5 DLG2 CHD1 CDC42BPB SLITRK5 KATNAL2 KMT5B ADGRL2 PARD3B TNRC18 NUAK1 PLXNB1 IQSEC2 CCDC88C NTNG1 ITPR1 SCN1A GRIN2A CUL7 TANC2 NRXN1 DIP2A ABI2 CDH10 NISCH ANKRD11 GLI2 NCOR1 HIVEP3 NAA15 UNC80 PHF7 ANK3 RELN CACNA2D3 PROX2 CTNNB1 ADCY9 ARHGAP5 POGZ STXBP5 MKI67 MED13L PSEN2 ADNP PHF2 ARID1B DSCAM LAMC3 NAV2 GIGYF2 TRIO TCF4 WDFY3 MYH9 NFIA CSMD1 PASK HECTD1 GRB10 DLGAP1 CTTNBP2 TRIP12 MOV10 CHD2 SHANK2 PPM1D TRRAP CTNND2 ADCY5 RIMS1 UIMC1

Column: NIHMS846201-supplement-2.xlsx-Table_S17-Unnamed_12
Caption: 208 candidate NDD (ASD, ID and DD) disease-risk genes based on published sequencing studies11–17 (**Supplementary Tables 1–3**)
Genes (132): ZBTB45 PROX2 CTNNB1 ADCY5 MYH9 ZMYM2 ANK3 TBR1 NCKAP1 PTK7 WNT9A ASXL3 GPRIN1 CHD8 NBEA ALDH5A1 NR2E3 SETD5 CDC42BPB NCOR1 RIMBP2 NRXN1 STXBP5 PLXNB1 CHD2 CUL3 GPS1 ZC3H4 HIVEP3 ITPR1 DIP2A DYRK1A LHX1 LAMC3 IQGAP3 NSD2 RIMS1 WAC HDAC9 HECTD1 NAV2 NEMF DNAJC6 ANKRD11 ARVCF DVL3 PIK3CA CSTF2T TRRAP KMT2E UIMC1 TCF7L2 NISCH POGZ PPP2R5D PTEN DOCK8 CSMD1 ADCY9 KMT2A TRIP12 ST3GAL6 MED13L SMARCC2 CTTNBP2 GLI2 DLG2 KMT2C DHX9 SIN3A SVIL CHD1 CHD4 PTPN11 ANK2 PARD3B MAP3K1 AHNAK LZTR1 UNC80 NUAK1 NFIA ARHGAP30 CREBBP AGAP2 FAM8A1 GTPBP4 ASH1L KCNH1 GRB10 MFRP MOV10 KATNAL2 CDH10 CACNA2D3 ARHGAP32 KIRREL3 KCNH3 TANC2 PHF2 WDFY3 WNT7B SMC3 SETD2 MKI67 DSCAM TBL1XR1 VCP SRGAP3 GALNT18 SLC6A1 RALGAPB CHD7 CDC45 CCDC88C CTNND2 PASK CUL7 PHF3 TRIO ERBIN SETBP1 CAPRIN1 ABI2 CHRNA7 PHF7 ZNF292 RELN EPHB2 PAX5 DLG4 ARID1B

Column: NIHMS846201-supplement-2.xlsx-Table_S18-Unnamed_5
Caption: 208 candidate NDD (ASD, ID and DD) disease-risk genes based on published sequencing studies11–17 (**Supplementary Tables 1–3**)
Genes (183): TCF7L2 SETD5 CTNNB1 SPP2 LAMC3 SHANK2 TBR1 DNAJC6 ARID1B TBL1XR1 PHIP CUL3 SRM SCN1A KAT2B CTTNBP2 CTNND2 UIMC1 TSC2 HECTD1 KMT2E NUAK1 CHD7 UNC80 NAV2 NISCH NCKAP1 CSMD1 PCOLCE DYRK1A GPS1 ADCY9 ADGRL2 FAM8A1 KIRREL3 ADCY5 GRIA2 IQSEC2 DLGAP1 YTHDC1 PHF7 NEMF AHNAK ST3GAL6 SVIL CDH10 SETD2 TRIP12 ZNF292 DHX9 SCN2A MFRP NSD2 PPP2R5D NBEA ARHGAP30 ANKRD11 TRRAP GRIN2A GTPBP4 EPHB2 CSTF2T SMC3 UBN2 ZC3H4 KMT5B CASK APH1A RAB2A MYH9 CREBBP CDC42BPB SMAD4 PASK TNRC6B ANK3 ABI2 MOV10 RIMS1 TANC2 SLITRK5 KATNAL2 HDAC9 PTPN11 WNT7B SRGAP3 MED13L SRCAP ITPR1 PIK3CA RNF38 ALDH5A1 ERBIN GALNT18 PPM1D GLI2 PTK7 CHD1 NLGN3 DVL3 ARIH1 NFIA RIMBP2 DSCAM ADNP NAA15 TRIO PAX5 SPAST ZMYND11 AGO4 CDC45 PTEN RANBP2 KCNH1 ANK2 PARD3B PHF3 ZMYM2 KMT2A MKI67 ANP32A WAC GABRB3 DIP2A PROX2 NRXN1 NR2E3 NCOR1 CHRNA7 TCF4 DCX KMT2C ARHGAP5 SYNGAP1 DLG4 SLC6A1 AGAP2 CERT1 SUPT16H RELN CUL7 SIN3A GIGYF2 CHD8 MAGEL2 GRIN2B CCDC88C VCP STXBP5 CACNA2D3 PSEN2 STAG1 PHF2 MAP3K1 CHD2 HIVEP3 TUBA1A GRB10 SHANK1 CAPRIN1 IQGAP3 STXBP1 SETBP1 WNT9A NTM SYNCRIP CDKL5 WDFY3 HUWE1 ASH1L DLG2 CHD4 DOCK8 POGZ NTNG1 ZFHX3 TNRC18 SMARCC2 RALGAPB FOXP1 PLXNB1 ARHGAP32
